Paper: PMC5408159
Source: Rummagene, which extracts columns of genes from supplementary tables. Genes are given as human symbols even where the study used another organism, and not in the table's order.

Column: v1.xml-Table_7-2-Gene
Genes (31): HDAC9, LDLR, MIA3, PCSK9, WDR12, CXCL12, TCF21, HHIPL1, FLT1, LIPA, PDGFD, PLPP3, GUCY1A1, IL6R, ABO, PLG, LPA, TRIB1, ZC3HC1, EDNRA, JCAD, KCNK5, ADAMTS7, APOB, ANKS1A, LPL, MRAS, SORT1, KCNE2, SH2B3, PHACTR1
